Gene lists read by software from the paper's tables and supplementary files (Rummagene). Names were converted to human gene symbols, whatever the organism studied; row order is not kept.

Genes (209): ABCA7 ADCY4 AHCY AKT3 ALG14 ANKRD17 ANKRD29 APOBR ARHGAP12 ARHGAP45 ARID3A ARMC10 ASB10 ASTN2 ASXL1 ASXL2 ATAD1 ATG101 ATG4B B3GNT4 BFSP2 BYSL C1orf105 C4BPA CADPS2 CBFA2T2 CCDC92 CCND3 CD22 CDC27 CDK10 CERT1 CFAP74 CHUK CIP2A CLCA1 CLN3 CRADD CRAMP1 CTBS CTRC CWF19L1 DCC DNAH14 DNAJB1 DNAJC1 DNM3 DNMBP DOCK5 DRC11L DSG2 DSG3 DSG4 DTYMK DYSF EBF3 ELANE EPAS1 EVL F13A1 FAF1 FDX2 FGF5 FIG4 FRY GAREM1 GMPS GPBP1 GPR3 GRSF1 HACE1 HNRNPR HTT ICAM5 IDUA IFT140 IL17RD IL22RA1 IL27 IPCEF1 IPO8 IPO9 ITGA7 JPH3 KANSL1 KCNH2 KCNQ5 KIF3C KITLG KMO LHX2 LMOD1 LRRC43 LTO1 MAPT MDGA2 MED12L MED13L MFSD2A MIA3 MKLN1 MLKL MLLT10 MRPL42 MYO9A MYT1 NAV3 NCOR2 NDST1 NFATC4 NME1 NOL4 NPAT NPR3 NRN1 NUP93 NUPR1 NXPE3 NYNRIN ORAI2 OSBPL5 PAH PAPSS2 PAX1 PDE7B PDE8B PDSS2 PIGP PIGU PKIA PNPLA7 POLK POLR2E POMGNT1 POU2AF2 PRMT7 PRTN3 PTEN PTH2R R3HDML RAI14 RBKS RBL1 RBM14 RBM4B RBPJ RFWD3 RFX4 RILPL2 RNF150 RNF17 RPF1 RUFY3 RUNX2 RXFP2 SAE1 SBF2 SEC23B SERPINB11 SETD1B SETD5 SHB SLC12A3 SLC16A10 SLC1A1 SLC26A1 SLC39A9 SOX6 SPAG9 SPATA1 SPATA2L SPEF2 SPG7 ST7 STK3 SUPT3H SYCP2L SYNGR1 TANGO6 TBC1D10A TBCD TGFBR3 THEM5 THRB TIGD6 TIMM17A TMPRSS12 TMT1B TRMT11 TRPC7 TRPS1 TSPAN1 TTC3 TTR TUFM UBR4 UBXN4 UNC13D UNK VPS13D VPS33A VPS35 VPS9D1 VWA3A WNK1 ZGLP1 ZMPSTE24 ZMYND12 ZNF554
Column: 12711_2019_512_MOESM14_ESM.xlsx-S10-Unnamed_4
Caption: file 13: Table S9 that encompassed 247 genes (Fig. 3d) and (see Additional file **14**)  Additional file 14: Table S10. Summary of the selected genes identified in the comparison between Tibetan Cashmere goats and four lowland domestic goat breeds (CB, JT, MD, and MN)

Genes (200): ABCA13 AFG1L AGBL1 AHCYL1 AK5 AKT3 ANGPT4 ANO10 ANTXR1 APLF APOD ARFGEF1 ARHGEF26 ARMC8 ASXL1 ATG13 B3GNT2 B4GALT5 BICD2 BIRC6 BPTF BRAF CAB39 CAPN2 CDH18 CFAP54 CFAP61 CHAT CHMP4B CKAP4 CLMN COL11A1 COL16A1 COL24A1 CORO2B COX7B2 CPA6 CRELD1 CRYBA1 CSPP1 CTIF CTPS1 DCBLD2 DCC DDRGK1 DEFB119 DGKB DMAP1 DNAI1 DNAJC1 DOCK8 E2F1 EDIL3 EDN3 EEF1AKMT1 EIF2AK4 EPB41L1 EPHA5 ERI3 FAM219A FAM222B FAM241B FGF9 FILIP1L FOXO6 FRYL GABRA2 GABRA4 GHRH GIPC2 GLCE GNPDA2 GPR149 GRID2 GUF1 HBE1 HS6ST1 HTR5A ICA1L IFI44 IL17D IL17RC IL17RE IMP4 INPP5K INTS2 IRF8 ITPA JAK1 JARID2 JAZF1 KALRN KHDRBS2 KIF13B KIF18A KIF3B KLHL20 LIMCH1 LMBR1 LMLN LRP4 MAN1A2 MARK3 MASP1 MAVS MBD2 METTL15 MGAT4C MKLN1 MLH1 MPV17 MRC1 MRPS6 MYCBP2 MYO1C NBEAL1 NCOR2 NDUFS4 NKX2-2 NLRC4 NOL4L NOM1 NSFL1C NUFIP2 OLFM3 OSBPL3 PARPBP PCGF5 PDE3A PDE7A PEDS1 PHACTR3 PHF20 PHTF1 PIGN PMEPA1 POLR3B POU1F1 PRRT3 PTPRN2 RAB43 RAP1GAP2 RASGEF1A RAVER2 RBM33 RCL1 RELCH RFX4 RORC RPTOR RPUSD3 RSPO4 RSU1 RTN4RL1 SBF2 SCFD2 SCMH1 SGSM2 SHH SIPA1L3 SLC10A4 SLC18A3 SLC30A9 SLC38A2 SLC43A2 SLC4A11 SLC4A4 SLC9A9 SLFNL1 SLX4IP SMG6 SMYD4 SNPH SNX27 SPATA16 SPP2 SRGAP1 SSBP2 ST3GAL6 STIM1 STRIP1 SUSD4 TCP11L2 TFAP4 TGM1 TM9SF4 TP53BP2 TRIM54 TRIO TTC27 UBE2E2 UBE3C UCN USP40 UTP4 WWTR1 YIPF7 ZBTB8A ZNF341 ZNF831
Column: 12711_2019_512_MOESM11_ESM.xlsx-S7-1-Unnamed_4
Caption: selection (Ensembl ID) in the TC, CB, and JT goats, respectively (see Additional file **11**)  Additional file 11: Table S7. Summary of the positively selected genes identified in three Chinese goat breeds (CB, JT, and TC)

Genes (182): ABCG2 ACTC1 ACVR1C ADGRG5 AGAP3 AHCYL1 AKT3 AMACR ANKRD17 APOOL ARFGEF1 ARHGAP1 ARID3B ARNT ASB16 ASIP ATG13 BBX BIRC6 BMP7 BNIP5 C18orf63 C22orf31 C8orf34 CACUL1 CADM2 CALD1 CATSPERG CDC25A CDIN1 CDK6 CFAP54 CHCHD3 CHD8 CHRM2 CHST11 CHUK CLEC16A CLIP1 CMSS1 CNTN1 CNTROB COPS5 COQ10B CRYL1 CSPP1 CTH CWC27 CYYR1 DDX10 DENND1A DMRT2 DNA2 DNAH11 DNAJC1 DPM1 DYNC1I1 EFCAB7 EFCC1 ELF2 ELL2 ENTPD3 EYA3 FAM241B FBXL13 FBXL3 FBXO24 FGF9 FILIP1L FOXD4L1 FOXO3 FREM3 FSTL4 GBE1 GCK GCNT2 GTPBP1 GXYLT2 HES4 HMGA2 IGF2BP3 INTS7 JARID2 KCNIP4 KIF21A KIT LCT LECT2 LIMCH1 LMX1B LRP1 MCM6 MCTP1 ME1 MGAT4C MIPOL1 MITF MKLN1 MKNK1 MLLT10 MPV17 MRTFB MTARC1 MTARC2 MTMR2 MYCBP2 NCOA1 NIPAL2 NIT1 NLN NSMCE2 NTN4 PACC1 PBX3 PCOLCE PCYOX1 PDGFRB PGM5 PIK3AP1 PIK3CG PLCXD3 PLGRKT PLPP6 POLM POLR3B POP1 POPDC3 PPP2R5A PRG4 PYM1 R3HDM1 RAB43 RAB5B RABGAP1L RBFOX2 RBM33 RFX4 RIC1 RNF17 RNF41 RNPC3 ROGDI RPGRIP1 RUFY2 RYBP SAP18 SHQ1 SIK3 SLAMF1 SLC30A3 SLCO4C1 SMARCAL1 SQLE ST8SIA4 STRIP1 STX18 SUPT16H SYCP1 TGFBI TGFBR1 TLR2 TMBIM4 TMEM131L TMEM168 TMEM17 TPR TRIM54 TRIT1 UBR4 UCN USP39 VGLL3 WARS2 WASHC3 WASHC5 ZC3H3 ZDHHC20 ZNF462 ZNF518B ZNF703 ZNRF3 ZWILCH
Column: 12711_2019_512_MOESM11_ESM.xlsx-S7-2-Unnamed_4

Genes (311): ABCB1 ABI2 ACADVL ADCY4 AFG1L AGTRAP AHCY AHCYL1 AIG1 ALG14 ANKRD17 ANKRD29 ANKS3 APLF APOBR APOOL ARG1 ARHGAP12 ARHGAP45 ARID3A ASB10 ASTN2 ATAD1 ATAD3A ATF1 ATG13 ATP12A ATP6V1B1 AXIN1 BFSP2 BIRC6 BRI3BP BYSL C1orf115 C5orf24 CACNA1B CACNA1D CADPS2 CATSPERG CBLB CCND3 CD109 CDC27 CDKL4 CERT1 CFAP119 CIMAP1B CIP2A CLCA1 CLN3 CRADD CRAMP1 CRYL1 CSE1L CTDNEP1 DCC DCN DDX27 DELE1 DENND1A DERPC DHX37 DKKL1 DMRT1 DNAJC1 DNM3 DOCK5 DOCK9 DRC11L DSG2 DSG3 DSG4 DVL2 ELANE ELF2 ELP5 EP300 EPAS1 ERMP1 ESPL1 EVI5 EVL F13A1 FAM234A FAM241B FANCA FGF9 FH FOXJ3 FOXO3 FSD1 GALNT11 GANAB GCFC2 GHR GJB2 GLIS2 GRAMD2A HAUS6 HBZ HDAC9 HTT IDUA IFT57 IL20RA IL22RA1 IL27 IL7 IPO9 IRAK3 ITGA1 JARID2 KCNH2 KCNIP2 KCNQ5 KITLG KMO LATS2 LDLRAD4 LIN9 LMOD1 LRP1 LRRC36 LRRC43 LRRIQ1 LTO1 LUC7L MAN1A1 MAN1A2 MC2R MDGA2 MED23 MFSD2A MGAT4C MGRN1 MIA MICU2 MIOX MKLN1 MLLT10 MLXIP MOSPD3 MPV17 MRPL28 MRPL42 MRPL57 MSL2 MTARC1 MTARC2 MYO1A MYO9A MYO9B MYOM3 NBEA NCAPH2 NCOR2 NDST1 NDUFS4 NEUROG3 NIPAL2 NLRC4 NME1 NOP14 NOX4 NPR3 NR3C1 NSMCE2 NUDT4 NUFIP2 NUP93 NUP98 NUPR1 OGDH ORAI2 OSBPL8 OTUD7B P2RY1 PACSIN1 PAM16 PANK2 PAPSS2 PATJ PATL1 PAX1 PCOLCE PDE7B PDSS2 PEBP4 PELO PGAP2 PGAP6 PGM5 PHKG2 PIGU PIH1D1 PIK3R1 PKIA PLAAT5 PLPP6 PLSCR1 PLVAP PNKD PNPLA7 POLK POLR1A POLR2E POP1 PPL PPM1A PPP6R2 PRKDC PRMT7 PRRC2C PRTN3 PTEN PTGFR RABGAP1L RAD9B RBP3 RBPJ REL RFX4 RGS11 RNF17 RNF175 RNF24 RNF40 ROR1 RUNX2 RXFP2 SAP18 SATB1 SBF2 SELL SERPINB7 SHB SHOX2 SKA3 SLAMF1 SLC17A5 SLC17A7 SLC1A1 SLC25A29 SLC26A1 SLC7A6OS SMG6 SNRPA SORBS3 SORCS3 SOX6 SPAG17 SPAG9 SPIRE2 SPTAN1 ST7 STAP2 STIM1 STK3 STRIP1 SUPT3H SYNGR1 TAB1 TANGO6 TBC1D10A TBCD TCF25 TEAD2 TGFBR3 THEM5 TIGD2 TIMM17A TLR2 TMEM131L TMEM154 TNFRSF18 TNN TNRC6B TOGARAM1 TPK1 TRIM52 TRIM54 TRMT11 TSPAN19 TTLL10 TULP1 UBALD1 UBE2L6 UBIAD1 UBN1 UBR4 UBXN4 UCN UTP4 VPS29 VPS9D1 VWA1 WDR64 WDR7 WNK1 XDH XPO4 XPO7 YIPF4 YY1 ZCCHC7 ZDHHC20 ZFP57 ZMYND12 ZNF276 ZNF502 ZNFX1
Column: 12711_2019_512_MOESM11_ESM.xlsx-S7-3-Unnamed_4

Genes (7): ASIP GABRA2 GHRH KIT LCORL MITF POU1F1
Column: 12711_2019_Article_512.nxml--Gene
Caption: was conducted for the positively selected genes (PSG) in each breed (see Additional file **1**)  Summary of several positively selected genes detected in Chengdu Brown and Jintang Black goatsPOU1F1GABRA2GHRHLCORLKITASIPMITF

Paper: PMC6880376
